Paper: PMC6729090
Gene lists read by software from the paper's tables and supplementary files (Rummagene). Names were converted to human gene symbols, whatever the organism studied; row order is not kept.

Column: 13148_2019_728_MOESM1_ESM.xls-Foglio1-Unnamed_0
Caption: In Additional file **1**  Table S1. List of genes presenting differential DNA methylation between healthy pancreas, chronic pancreatitis or pancreatic cancer. CP: chronic pancreatitis; HiR: high PT-risk; IPMN: papillary mucinous neoplasms; PIN: pancreatic intraepithelial neoplasias; PT: pancreatic adenocarcinoma; PTX: pancreatic adenocarcinoma xenografts. Hyper:DNA hypermethylation; hypo: DNA hypomethylation; –: no change; inv.: invasive; *: non-significant; #: cohort size <10; §: p16INK4a specific region; $: p14ARF specific region; £: associated with longer survival. Grey background: genes analysed in both primary and liquid biopsies (XLS 57 kb)
Genes (116): RARB, IRX1, ADAMTS1, EMX1, GSTP1, TJP2, VSTM2B, VIM, ADCY5, SYK, FOS, CDH1, RB1, NDRG4, REG1A, MDFI, ZP4, NPR3, SFRP2, TIMP3, CLEC11A, CDKN1C, BRCA1, ASCL2, WNT5A, MLH1, PRKCB, TRADD, PRMT1, ZNF415, ID4, CTR9, TBX5, TAC1, EFNA4, MYOD1, BNIP3, ELOVL4, AGAP2, BTBD6, EYA2, VHL, S100A4, TP73, SOCS1, CDKN1A, TFPI2, FZD1, CDH3, MUC2, IKZF1, MSLN, JUNB, CLDN4, SFN, KCNK12, THBS1, WNT3, PCDH17, SIM1, PSCA, LCN2, EVL, MYB, SPARC, BMP3, TFF2, CUX2, RPRM, CNTNAP2, DAPK1, PDE4B, HIRIP3, CCND2, EP400, TWIST1, SST, SMOC2, ST14, CACNA1G, NDN, FOXE1, PNMT, CACNA1H, HIC1, NEUROG3, BMI1, BNC1, ELAVL2, CCNG1, WNT7A, LHX1, CD1D, SMARCA1, ALX4, SFRP1, KDM6A, CDKN2A, NEUROG1, APC, CLDN5, CADM1, CDKN2B, UCHL1, CHFR, NPTX2, ZBTB16, KMT5A, PITX2, SIM2, MGMT, IRF5, PGK1, DLX4, RASSF1, TCAF1
